Paper: PMC7990144
Gene lists read by software from the paper's tables and supplementary files (Rummagene). Names were converted to human gene symbols, whatever the organism studied; row order is not kept.

Column: tbz001.nxml--Unnamed_0
Caption: approved fewer than 20 cell surface or extracellular proteins as anti-cancer mAb targets [1] (**Table 1**)  Extracellular proteins as anti-cancer mAb targets validated in the clinicCD19CD20CD22CD30CD33CD38CD52CTLA-4EGFREpCAMGD2HER2PD-1PDGFR-αPD-L1SLAMF7VEGF
Genes (12): CD19, CD22, CD274, CD33, CD38, CD52, CTLA4, EGFR, ERBB2, SLAMF7, TNFRSF8, VEGFA
